Source: Rummagene, which extracts columns of genes from supplementary tables. Genes are given as human symbols even where the study used another organism, and not in the table's order.

Genes (119): ACAN ADIPOQ AFM AGT AHSG ALB ALDOA ALDOB AMBP ANPEP APMAP APOA4 APOC4 APOE APOH APOL1 APOM APP ATRN B2M BCHE C1RL C2 C4BPA C4BPB C8B C8G C9 CD44 CDH1 CDH5 CFD CFH CFHR1 CFHR4 CFI CFP COL1A1 COL6A1 COL6A3 COLEC10 COMP CP CPB2 CPN1 CPN2 CST3 DBH ENPP2 F11 F12 F5 F9 FBLN1 FCN3 FETUB FGA GGH GP1BA GP5 GPLD1 GPX3 HABP2 HP HPR HSPA5 HSPG2 IGFALS IGFBP2 IGFBP4 IGFBP6 ITIH3 ITIH4 LCAT LGALS3BP LTBP1 LUM LYZ MASP1 MASP2 MMP2 NCAM1 OLFM1 ORM1 ORM2 PCOLCE PCYOX1 PF4 PGLYRP2 PI16 PLG PLXDC2 PON1 POSTN PRG4 PROCR PTGDS PTPRG PVR RARRES2 SERPINA1 SERPINA10 SERPINA4 SERPINA6 SERPINA7 SERPIND1 SERPINF1 SHBG SPARCL1 SPP2 SRGN TGFBI THBS4 TIMP1 TNC TNXB VASN VCAM1 VWF
Column: 41598_2018_24019_MOESM5_ESM.xlsx-GP_Proteins_with_Age_Effect-Unnamed_1; 41598_2018_24019_MOESM4_ESM.xlsx-Sheet1-Supplementary_Table_3_Proteins_with_significant_age-associated_changes_based_on_the_current_study
Caption: of children, whose samples were prepared and analyzed in the same batches (Supplementary Table **5**)  Supplementary Table 5

Genes (127): A1BG A2M ABI3BP AOC3 APCS APOA1 APOA2 APOB APOC1 APOC2 APOC3 APOD APOF AZGP1 BST1 BTD C1QA C1QB C1QC C1R C1S C3 C4A C4B C5 C6 C7 C8A CA1 CD109 CD14 CD163 CD5L CDH13 CETP CFB CFHR2 CFHR5 CHL1 CLEC3B CLU CRISP3 CRTAC1 CSF1R CTBS DPP4 ECM1 EFEMP1 F10 F13A1 F13B F2 F7 FCGR3A FCN2 FGG FLNA FN1 GC GSN HBA1 HBB HBG2 HGFAC HPX HRG ICAM1 ICAM2 IGF2 IGFBP3 IL1RAP ITIH1 ITIH2 JCHAIN KLKB1 KNG1 KRT1 KRT10 LAMP2 LBP LCP1 LDHA LDHB LILRA3 LPA LRG1 LYVE1 MAN1A1 MBL2 MINPP1 MMP9 MMRN1 MMRN2 MST1 NID1 NRP1 OMD PEPD PLTP PPBP PRDX2 PRG2 PROC PROS1 PROZ PSAP PTPRJ PZP QSOX1 RBP4 SAA1 SAA4 SELENOP SELL SERPINA3 SERPINA5 SERPINC1 SERPINF2 SERPING1 SOD3 SPARC TF THBS1 TLN1 TTR VNN1 VTN
Column: 41598_2018_24019_MOESM5_ESM.xlsx-GP_Proteins_with_no_Age_Effect-ProtName
Caption: of children, whose samples were prepared and analyzed in the same batches (Supplementary Table **5**)  Supplementary Table 5

Genes (246): A1BG A2M ABI3BP ACAN ADIPOQ AFM AGT AHSG ALB ALDOA ALDOB AMBP ANPEP AOC3 APCS APMAP APOA1 APOA2 APOA4 APOB APOC1 APOC2 APOC3 APOC4 APOD APOE APOF APOH APOL1 APOM APP ATRN AZGP1 B2M BCHE BST1 BTD C1QA C1QB C1QC C1R C1RL C1S C2 C3 C4A C4B C4BPA C4BPB C5 C6 C7 C8A C8B C8G C9 CA1 CD109 CD14 CD163 CD44 CD5L CDH1 CDH13 CDH5 CETP CFB CFD CFH CFHR1 CFHR2 CFHR4 CFHR5 CFI CFP CHL1 CLEC3B CLU COL1A1 COL6A1 COL6A3 COLEC10 COMP CP CPB2 CPN1 CPN2 CRISP3 CRTAC1 CSF1R CST3 CTBS DBH DPP4 ECM1 EFEMP1 ENPP2 F10 F11 F12 F13A1 F13B F2 F5 F7 F9 FBLN1 FCGR3A FCN2 FCN3 FETUB FGA FGG FLNA FN1 GC GGH GP1BA GP5 GPLD1 GPX3 GSN HABP2 HBA1 HBB HBG2 HGFAC HP HPR HPX HRG HSPA5 HSPG2 ICAM1 ICAM2 IGF2 IGFALS IGFBP2 IGFBP3 IGFBP4 IGFBP6 IL1RAP ITIH1 ITIH2 ITIH3 ITIH4 JCHAIN KLKB1 KNG1 KRT1 KRT10 LAMP2 LBP LCAT LCP1 LDHA LDHB LGALS3BP LILRA3 LPA LRG1 LTBP1 LUM LYVE1 LYZ MAN1A1 MASP1 MASP2 MBL2 MINPP1 MMP2 MMP9 MMRN1 MMRN2 MST1 NCAM1 NID1 NRP1 OLFM1 OMD ORM1 ORM2 PCOLCE PCYOX1 PEPD PF4 PGLYRP2 PI16 PLG PLTP PLXDC2 PON1 POSTN PPBP PRDX2 PRG2 PRG4 PROC PROCR PROS1 PROZ PSAP PTGDS PTPRG PTPRJ PVR PZP QSOX1 RARRES2 RBP4 SAA1 SAA4 SELENOP SELL SERPINA1 SERPINA10 SERPINA3 SERPINA4 SERPINA5 SERPINA6 SERPINA7 SERPINC1 SERPIND1 SERPINF1 SERPINF2 SERPING1 SHBG SOD3 SPARC SPARCL1 SPP2 SRGN TF TGFBI THBS1 THBS4 TIMP1 TLN1 TNC TNXB TTR VASN VCAM1 VNN1 VTN VWF
Column: 41598_2018_24019_MOESM5_ESM.xlsx-Individual_Effect_Pairs-Unnamed_0; 41598_2018_24019_MOESM2_ESM.xlsx-proteinGroups-Unnamed_4
Caption: of children, whose samples were prepared and analyzed in the same batches (Supplementary Table **5**)  Supplementary Table 5

Genes (220): A1BG A2M ACAN ADIPOQ AFM AGT AHSG ALB ALDOA AMBP ANPEP APCS APMAP APOA1 APOA2 APOA4 APOB APOC1 APOC2 APOC3 APOC4 APOD APOE APOH APOL1 APOM APP ATRN AZGP1 B2M BCHE BTD C1QA C1QB C1QC C1R C1RL C1S C2 C3 C4A C4B C4BPA C4BPB C5 C6 C7 C8A C8B C8G C9 CD109 CD14 CD163 CD44 CDH1 CDH13 CDH5 CETP CFB CFD CFH CFHR1 CFHR2 CFI CFP CHL1 CLEC3B CLU COL1A1 COL6A1 COL6A3 COLEC10 COMP CP CPB2 CPN1 CPN2 CRISP3 CRTAC1 CSF1R CST3 DEFA3 DPP4 ECM1 EFEMP1 ENPP2 F10 F11 F12 F13A1 F2 F5 F7 F9 FBLN1 FCN2 FCN3 FETUB FGA FGG FLNA FN1 GC GGH GP1BA GP5 GPLD1 GPX3 GSN HABP2 HBA1 HBB HBG2 HGFAC HP HPX HRG HSPA5 HSPG2 ICAM2 IGF2 IGFALS IGFBP2 IGFBP3 IGFBP4 IGFBP6 IL1RAP ITIH1 ITIH2 ITIH3 ITIH4 KLKB1 KNG1 KRT1 LBP LCAT LCP1 LDHA LDHB LGALS3BP LILRA3 LRG1 LUM LYVE1 LYZ MAN1A1 MASP1 MASP2 MBL2 MINPP1 MMP2 MMRN1 MST1 NCAM1 NID1 NRP1 OLFM1 OMD ORM1 ORM2 PCOLCE PCYOX1 PF4 PGLYRP2 PI16 PLG PLTP PLXDC2 PON1 POSTN PPBP PRDX2 PRG2 PRG4 PROC PROCR PROS1 PROZ PTGDS PTPRG PVR QSOX1 RARRES2 RBP4 SAA4 SELENOP SELL SERPINA1 SERPINA10 SERPINA11 SERPINA3 SERPINA4 SERPINA5 SERPINA6 SERPINA7 SERPINC1 SERPIND1 SERPINF1 SERPINF2 SERPING1 SHBG SOD3 SPARC SPARCL1 SPP2 SRGN TF TGFBI THBS1 THBS4 TIMP1 TLN1 TNC TNXB TTR VASN VCAM1 VTN VWF
Column: 41598_2018_24019_MOESM3_ESM.xlsx-Sheet1-Unnamed_2
Caption: from eleven Finnish and four Estonian children at the ages of approximately 3, 6, 1**2**  Supplementary Table 2

Paper: PMC5897447
